Paper: PMC4638038
Gene lists read by software from the paper's tables and supplementary files (Rummagene). Names were converted to human gene symbols, whatever the organism studied; row order is not kept.

Column: supp_M115.050245_mcp.M115.050245-6.xlsx-Top_343_protein_groups_matched-Gene_names
Caption: Supplemental Data
Genes (322): ABAT, ABCC4, ABLIM1, ADARB1, AEBP1, AGFG1, AGPAT5, AGT, AK1, ALDH2, AMBP, ANK1, ANKRD13A, ANPEP, APOA4, APOBEC3C, APOBR, APOE, APOH, ARHGAP17, ARHGAP18, ARHGAP24, ARHGAP25, ARHGAP5, ARMC1, ASMTL, ATP2A3, BATF, BCAT1, BCKDHB, BCL10, BCL2, BGN, BID, BPNT1, BRCA1, BST2, BTAF1, BUD23, C7, CAMK4, CARD11, CARD16, CBR3, CCDC28A, CCDC50, CCDC88A, CD22, CD44, CD9, CDCA7L, CDK6, CDKAL1, CEP135, CFH, CFHR1, CHCHD6, CHD1, CHD2, CIP2A, CLIC4, CLIP1, CMAS, CNPY3, COL12A1, COL14A1, COL1A1, COL1A2, COL6A3, CPNE3, CRACR2A, CRIP2, CRYM, CSRP3, CTPS2, CYB5R2, CYBC1, DBN1, DCN, DDX19B, DHX57, DMD, DOCK9, DOP1B, DPCD, DPF2, DYSF, ECE1, EEPD1, EFEMP1, EHD3, EHHADH, EML4, ENTPD1, ERC1, ERCC3, ERP29, ETS1, F11R, FABP3, FANCI, FBLN1, FBLN2, FBN1, FGA, FGB, FGD6, FGG, FGL2, FHL1, FLNC, FMR1, FN1, FOXP1, FUT8, GABARAPL2, GBP2, GNAO1, GSTP1, H1-0, H2AX, HACD2, HCK, HEBP2, HLA-C, HLA-DMB, HLA-DPA1, HLA-DPB1, HLA-DQA1, HLA-DQB1, HLA-DRA, HLA-DRB1, HLTF, HMCES, HMGA1, HNRNPH2, HS2ST1, HSD17B11, HSDL2, IFIT5, IGF2BP1, IGHMBP2, IKBIP, IKBKE, IL16, IL4I1, ING3, INTS6, IRAG2, IRF4, ITGAM, ITPRIP, JCHAIN, KAT5, KDM3A, KIDINS220, KIF14, KLHL6, LAMA5, LAMB1, LAMB2, LCK, LIMA1, LMCD1, LMO7, LPCAT4, LPIN1, LRRC1, LRRC41, LRRC57, LSM1, LTBP1, LUM, LXN, LYN, MAN2B1, MAP4K2, MARCKS, MARCKSL1, MED17, MED23, MEF2B, METAP2, MGMT, MME, MNDA, MPST, MRPL53, MTA3, MTCL2, MYEF2, MYH7, MYL3, MYL9, MYO1D, MYO6, NAAA, NADSYN1, NAIP, NAP1L1, NCAPD3, NCOR2, NDFIP1, NEDD4L, NFATC2IP, NFKBIB, NID2, NPL, NT5DC2, NTHL1, NUDT16, OAS3, OTULIN, PAG1, PALD1, PARVG, PAWR, PCOLCE, PCYT1A, PDE4D, PDK1, PDK3, PDLIM1, PDLIM3, PDRG1, PFKM, PLEKHF2, PLIN2, PMS1, POFUT2, POSTN, PRELP, PREX1, PRKAR2B, PRKCB, PTER, PTK2, PTK2B, PTPN1, PTPRE, QRICH1, RAB29, RAB39B, RASAL1, RASSF5, RB1, RCN3, RCSD1, RECQL5, REEP4, REL, RELB, RFX5, RFXANK, RGCC, RRAS2, SAMSN1, SCRN1, SERPINA4, SERPINF1, SLC12A2, SLC12A4, SLC25A32, SLC25A6, SLC2A1, SLC4A1, SLK, SMAD5, SMUG1, SNAP23, SNX18, SNX29, SNX4, SNX9, SOD1, SORL1, SP140, SPG11, SPTA1, SPTB, SPTY2D1, ST14, STAMBPL1, STAP1, STX18, SUB1, SUGP2, SWAP70, TARBP1, TBC1D10C, TBC1D4, TGOLN2, TIMCC, TLR9, TMBIM1, TNFAIP2, TNFAIP8, TNIP1, TP53, TRAF1, TRIM4, TST, TTC38, TTC4, TTI2, TTN, TUBB4A, TXN, TXN2, UBE4B, UNC13D, VAMP7, VAMP8, VCAN, VCL, VTN, VWA1, XPO5, YEATS2, ZC3HAV1L, ZNF280C, ZNF318
